Gene lists read by software from the paper's tables and supplementary files (Rummagene). Names were converted to human gene symbols, whatever the organism studied; row order is not kept.

Genes (18): ARMC6 CCNH CD44 CTU2 GHITM HEY2 LIMA1 MAPK3 POLR3A PPIF PROCR RAP1A RAP1B SESN2 SNRPA TGM2 TSR1 UAP1
Column: NIHMS2085669-supplement-1.pdf-20-Protein

Genes (30): ACTB ARMC6 CCNH CD44 CNOT11 CTU2 DHODH GHITM GYG1 HERPUD1 IFIT1 LIMA1 MAPKAPK3 NDUFAB1 PDCD2L POLR1H POLR3A PPIF PRKAB2 PROCR RAP1A RAP1B SESN2 SLC39A14 SNRPA SNRPB2 TAGLN TGM2 TSR1 UAP1
Column: NIHMS2085669-supplement-1.pdf-20-Gene_Symbol

Genes (1713): AAAS AAGAB AAK1 AATF ABCC4 ABCC5 ABCF1 ABI1 ABI2 ABL1 ABL2 ABR ABTB2 ACACA ACAP2 ACD ACLY ACSL3 ACSS2 ACTN1 ADAM9 ADAR ADAT1 ADCY6 ADD1 ADNP ADRM1 AEBP2 AFAP1 AFF1 AFF4 AGFG1 AHCTF1 AHDC1 AJUBA AKAP1 AKT1 AKT3 AKTIP ALG3 ALMS1 ALS2 AMOT AMPD2 AMPH ANK1 ANK3 ANLN ANO6 ANXA1 AP3D1 AP4M1 APBA2 APBB2 APC APEH API5 APTX ARAF ARAP3 AREL1 ARFGEF1 ARFGEF2 ARNT ARRB1 ASAP1 ASAP3 ASF1A ASH1L ASPH ASXL2 ASZ1 ATAD1 ATAD2 ATAD5 ATF1 ATF2 ATF4 ATF7 ATF7IP ATG2B ATG9A ATN1 ATP7A ATR ATRIP ATXN2 AUTS2 AVEN AVL9 BACC1 BACE2 BACH1 BACH2 BAD BAG2 BAG3 BAG4 BAG6 BANF1 BANP BAP1 BARD1 BAZ1A BAZ1B BAZ2A BAZ2B BBS10 BBX BCAR1 BCAR3 BCAS3 BCL10 BCL7C BCL9 BCL9L BCOR BET1 BET1L BICC1 BICD1 BICD2 BIN1 BIRC6 BLM BMS1 BNC2 BNIP2 BOP1 BPTF BRAF BRAP BRAT1 BRCA1 BRCA2 BRD1 BRD2 BRD3 BRD4 BRD7 BRD9 BRIP1 BRPF1 BRWD3 BTAF1 BTRC BUB1 BUB1B BUD13 BZW1 C19orf33 C2 C2CD5 C9orf78 CAAP1 CALD1 CAP1 CAP2 CASC3 CASP7 CAV1 CBARP CBL CBX1 CBX3 CBX4 CBX5 CBX6 CBX8 CBY1 CCAR1 CCAR2 CCDC6 CCDC8 CCDC88A CCDC9 CCM2 CCNB2 CCNH CCNK CCNL1 CCNL2 CCNT2 CCNY CCP110 CCSAP CD276 CD2AP CDC20 CDC23 CDC26 CDC27 CDC37 CDC42BPA CDC42BPB CDC42EP1 CDC42EP2 CDC42EP3 CDC42EP4 CDC6 CDCA2 CDCA3 CDCA5 CDH11 CDK10 CDK12 CDK13 CDK14 CDK16 CDK17 CDK18 CDK7 CDKL3 CDR2 CDV3 CDYL CEBPB CEBPZ CELF1 CENPA CENPB CENPC CENPF CENPH CENPO CENPU CEP55 CEP76 CEP78 CERT1 CETN2 CGNL1 CHAF1A CHAF1B CHD1 CHD2 CHD3 CHD4 CHD7 CHD8 CHD9 CHMP3 CHMP7 CHTOP CIC CILK1 CIRSR CKAP4 CKAP5 CLCC1 CLCN7 CLINT1 CLIP1 CLIP2 CLIP4 CLK1 CLK2 CLK3 CLN3 CLN6 CLPX CLSPN CMTR1 CNGA4 CNNM3 CNOT2 CNOT3 CNOT4 COASY COBL COG3 COG4 COG7 COIL COPA COPB2 CPNE3 CPSF1 CPSF2 CPSF3 CPSF4 CPSF6 CPSF7 CRACD CREB1 CRIP2 CRKL CROCC CRTC1 CRTC2 CRTC3 CRYAB CSDC2 CSN3 CSNK2B CSPP1 CSRP1 CSTF2 CSTF3 CTCF CTDP1 CTIF CTR9 CTU2 CUL4A CUL4B CUTC CWC22 CWC25 CXXC1 CYB5B DAXX DBF4 DBNL DBP DBR1 DCAF1 DCAF6 DCLK1 DCP1A DCP1B DCP2 DCTN2 DDA1 DDB2 DDHD1 DDI2 DDX1 DDX10 DDX17 DDX20 DDX21 DDX23 DDX24 DDX3X DDX41 DDX42 DDX46 DDX47 DDX5 DDX51 DDX54 DDX55 DELE1 DENND2B DENR DFFA DGCR8 DHX16 DHX29 DHX8 DHX9 DIDO1 DIP2B DKC1 DLG1 DLG5 DMWD DMXL1 DMXL2 DNM1L DNM2 DNMBP DNMT1 DNPH1 DOCK1 DOCK4 DOCK5 DOCK6 DOCK7 DOT1L DPM1 DR1 DSN1 DTD1 DTL DTNA DTX3L DUT DVL3 E2F7 EAF1 ECT2 EDC3 EDC4 EDF1 EEF1B2 EEF1D EEF1G EEF2 EEPD1 EFHD2 EFNB3 EFR3B EGFR EGLN1 EHBP1 EHD2 EHMT2 EI24 EIF2A EIF3A EIF3B EIF3F EIF3G EIF3H EIF3J EIPR1 ELAVL1 ELF1 ELF2 ELF4 ELFN1 ELK1 ELL ELOA EMD EMSY ENAH ENC1 ENDOV ENSA EP300 EP400 EPC2 EPHA2 EPHB4 EPN1 EPN2 EPPK1 EPS15 EPS8 ERBIN ERCC5 ERF ERMP1 ESCO2 ESF1 ESPL1 ESS2 ESYT1 ESYT2 ETS1 ETV3 ETV5 ETV6 EVA1A EVI5 EVL EXOC1 EXOC2 EXOC7 EYA3 EZH2 EZHIP FANCE FANCI FANCM FARP1 FAS FAT2 FBH1 FBRS FBXO41 FBXW8 FBXW9 FCHO2 FDX1 FER FGD1 FGD5 FGFR4 FHOD1 FKBP3 FKBP9 FLCN FLII FLNA FLNB FLNC FMN1 FMNL1 FNBP1 FNBP4 FNTA FNTB FOSL2 FOXF1 FOXJ2 FOXK1 FOXK2 FOXM1 FOXN3 FOXP1 FOXP4 FRMD5 FRMD6 FRS2 FRYL FSCB FSCN1 FSIP2 FTO FUBP1 FUBP3 FXR1 FXR2 FYTTD1 FZD6 FZR1 G3BP1 G3BP2 GAB2 GAB3 GABPA GAK GBF1 GCFC2 GDPD5 GFPT1 GGA3 GGT7 GIPC1 GIT1 GIT2 GLI2 GLI3 GLYR1 GNL1 GNL3L GON4L GPAT3 GPHN GPKOW GPN1 GPRASP2 GPRC5A GPSM1 GPSM2 GRB10 GRIN1 GRIP1 GRM5 GRSF1 GSDMD GSE1 GSK3A GSK3B GTF2I GTPBP4 GTSE1 GUCY2C GYS1 GZF1 H1-0 H1-10 H2AC25 H2AX HABP4 HACD3 HACE1 HACL2 HADHA HAT1 HAUS6 HBE1 HCFC1 HDAC1 HDAC2 HDAC4 HDAC6 HDAC7 HDAC9 HDGF HECW1 HELZ HELZ2 HERC1 HERC2 HEY1 HIC1 HID1 HJURP HMCES HMGA1 HMGA2 HMGN1 HMOX1 HNRNPC HNRNPD HNRNPF HNRNPK HNRNPL HNRNPM HNRNPU HOOK3 HPS4 HRH1 HSF1 HSPB1 HSPB8 HTR5A HTT HUWE1 IBTK ICE1 ICE2 ID2 IFT43 IFT54 IGF2R IKBKB IKBKG ILF3 ILKAP ILRUN IMPA1 INCA1 INF2 ING5 INO80 INPPL1 INTS10 INTS12 INTS9 IREB2 IRS1 ISCU ISL2 ITGAL ITGAM ITPR1 ITPR3 ITSN1 ITSN2 IVNS1ABP IWS1 JADE1 JADE3 JCAD JDP2 JUN JUNB JUND KANK2 KAT5 KAT6A KAT6B KAT7 KCMF1 KCTD2 KCTD3 KCTD5 KDM1A KDM1B KDM2A KDM2B KDM3A KDM3B KDM4A KDM5A KDM5C KHNYN KHSRP KIAA1217 KIF11 KIF15 KIF1B KIF1C KIF22 KIF23 KIF24 KIF3C KIF4A KIF5B KIFAP3 KIFC1 KIZ KLC1 KLC2 KLC3 KLC4 KLF10 KLF12 KLF13 KLF16 KLF3 KMT2A KMT2B KMT2D KMT2E KNL1 KNOP1 KNTC1 KRABD2 KRI1 KRR1 KSR1 KTN1 LARP1 LARP4 LARP6 LARP7 LASP1 LAT2 LATS1 LATS2 LAYN LBR LCOR LDB1 LDLRAP1 LEMD2 LEMD3 LENG1 LENG8 LEO1 LIMA1 LIMD1 LIMD2 LIMK1 LIMK2 LIN37 LIN54 LIN9 LMCD1 LMNA LMNB1 LMNB2 LMO7 LPIN1 LRCH3 LRCH4 LRIG1 LRP4 LRWD1 LSM12 LSR LUC7L LUZP1 LYN LYST LZTS2 LZTS3 MACF1 MADD MAF1 MAGI1 MAGI3 MAK16 MAML1 MAP1A MAP1B MAP1S MAP4 MAP9 MAPKAP1 MAPT MARF1 MARK2 MARK3 MARK4 MAST2 MAST3 MAST4 MASTL MAT2B MATR3 MAVS MAX MBD1 MBD3 MBD4 MBOAT7 MCM10 MCM2 MCM3 MCM3AP MCM4 MCM6 MCM7 MCM9 MCMBP MDC1 MDN1 MEAF6 MECP2 MED1 MED13 MED14 MED15 MED19 MED23 MED24 MEF2A MEF2D MEIS1 MELK MEPCE MEX3C MFAP1 MFF MGME1 MGMT MGRN1 MIA2 MIB1 MIEF1 MIER1 MIER2 MIER3 MIIP MINK1 MIPEP MISP MKRN2 MLF2 MLH1 MLLT1 MOCOS MON2 MORC2 MOV10 MPND MPRIP MPZL1 MRC2 MRE11 MRGBP MRTFA MRTFB MRTO4 MSH6 MSL1 MSL2 MSTO1 MT1X MTA1 MTA2 MTA3 MTBP MTCL1 MTCL2 MTDH MTM1 MTMR1 MTMR2 MTMR3 MTMR4 MTMR6 MTOR MTSS2 MTUS1 MTX3 MUS81 MVP MXRA7 MXRA8 MYC MYEF2 MYH10 MYH14 MYH9 MYO1C MYO5A MYO9A MYO9B MYRF MZT2A MZT2B N4BP1 N4BP2 NAA10 NAA30 NAB1 NAB2 NACC1 NAGK NASP NAT10 NAV1 NAV3 NBAS NBN NCBP1 NCBP3 NCK1 NCOA1 NCOA2 NCOA3 NCOA5 NCOA6 NCOA7 NCOR1 NCOR2 NDC1 NDC80 NDE1 NDRG1 NDRG2 NDRG3 NEBL NEDD1 NEDD4 NEK1 NEK4 NEK9 NELFA NELFB NELFE NEMF NEXN NF1 NFAT5 NFIA NFIB NFIC NFIL3 NFIX NFKB1 NFKB2 NFKBIE NFRKB NFX1 NFXL1 NFYA NGDN NHSL1 NHSL2 NIN NIPBL NKAP NKRF NKTR NMD3 NMT1 NMT2 NOC2L NOC3L NOL12 NOL7 NOL8 NOL9 NOLC1 NONO NOP14 NOP2 NOP56 NOP58 NOP9 NOVA1 NPAT NPM1 NR2C2 NR3C1 NR3C2 NRBP1 NRBP2 NRDC NRF1 NSD1 NSD2 NSD3 NSMCE3 NSMCE4A NSRP1 NSUN2 NUAK1 NUCKS1 NUDT5 NUDT9 NUF2 NUFIP2 NUMA1 NUMB NUMBL NUP35 NUP50 NUP88 NUP93 NUP98 NXF1 OBI1 OCLN OFD1 OGFR OPTN ORC1 ORC2 ORC6 OSBP OSBP2 OSTM1 OTUB1 OTUD4 OTUD5 OXR1 OXSR1 PA2G4 PABPN1 PACS1 PAGE2 PAK1 PAK2 PAK4 PALB2 PALD1 PALLD PALM PALM2AKAP2 PALM3 PANK2 PARD3 PARD6B PARG PARN PARP1 PARP12 PARP4 PARVA PATL1 PAXX PBDC1 PBK PBRM1 PBX2 PCBP1 PCBP2 PCDH1 PCDH7 PCF11 PCIF1 PCM1 PCNP PDCD11 PDCD4 PDCD5 PDCL3 PDE12 PDE1C PDE2A PDE5A PDE7A PDE8A PDS5A PDS5B PDZD8 PEA15 PEAK1 PEBP1 PELP1 PEX10 PEX19 PGK1 PGM1 PHC1 PHC3 PHF10 PHF12 PHF13 PHF14 PHF2 PHF20 PHF23 PHF3 PHF6 PHF8 PHIP PHRF1 PI4KA PI4KB PIAS1 PIAS2 PIM1 PIN4 PINX1 PJA1 PJA2 PKD2 PKN1 PKN2 PKP2 PKP4 PLCB3 PLCD1 PLCD3 PLCG1 PLCL2 PLEC PML PNISR PNKP POC5 POGZ POLDIP3 POLG POLR1E POLR1F POLR1G POLR2A POLR2L POLR3E POP5 PPIG PPIL1 PPIL4 PPIP5K1 PPIP5K2 PPM1D PPME1 PPP1CA PPP1CB PPP1R12A PPP1R13B PPP1R13L PPP1R2 PPP4R4 PPP6R2 PPP6R3 PQBP1 PRAG1 PRC1 PRCC PRDM2 PRKDC PRKRA PROX1 PRPF3 PRR12 PRR36 PRR5 PRRT3 PSD3 PSIP1 PSMD1 PSMD2 PSME2 PSMF1 PTBP1 PTBP3 PTGFRN PTK2 PTK7 PTMA PTMS PTOV1 PTPN2 PTPRU PTS PUM1 PUM2 PURB PVR PWP1 PYCR2 PYGL PYGO2 QSER1 RAB12 RAB6A RAD18 RAD54L2 RAD9A RAF1 RAI14 RALY RAMAC RAPH1 RASA3 RASAL2 RB1 RBBP5 RBBP6 RBBP8 RBL1 RBL2 RBM10 RBM12 RBM14 RBM15 RBM17 RBM22 RBM23 RBM25 RBM26 RBM27 RBM3 RBM33 RBM34 RBM39 RBM4 RBM42 RBM4B RBM5 RBM6 RBM7 RBM8A RBMS1 RBMS2 RBMX RBMX2 RBP1 RBP2 RBPJ RCC1 RCC2 RCOR1 RCOR2 RCOR3 RECQL4 RECQL5 REEP3 REEP4 RELCH REPS1 RERE REXO4 RFC1 RFFL RFTN1 RFX1 RFX5 RFX7 RGL2 RGS3 RGS7 RIC1 RIC8A RIF1 RIN1 RING1 RIOK1 RIOK2 RIPK2 RLF RLIM RMDN3 RNASE8 RNF20 RNF25 RNF31 RNH1 RNLS RNPC3 RNPS1 ROBO1 ROCK1 ROCK2 RPA1 RPAP1 RPGR RPL14 RPP30 RPRD2 RPTOR RRAS2 RRBP1 RREB1 RRP12 RRP15 RRP1B RRP36 RRP8 RSBN1 RSF1 RSRC1 RSRC2 RSRP1 RTKN RTN3 RTN4 RUNX1 RUNX2 RUSC2 RYBP SAAL1 SACS SAFB SAFB2 SAMD1 SAP30 SART3 SASH1 SATB2 SAV1 SAXO6 SBNO1 SCAF8 SCAP SCARF2 SCEL SCFD1 SCG2 SCML2 SCNM1 SCRIB SCRN2 SCX SCYL1 SDE2 SENP1 SENP2 SENP3 SENP6 SENP7 SET SETD2 SETD5 SETX SF3B1 SF3B2 SF3B3 SFPQ SGO1 SGPP1 SGTA SGTB SH2B1 SH2B3 SH2D5 SHB SIK2 SIK3 SIN3A SIN3B SIPA1 SKA3 SKIC2 SKP1 SKP2 SLBP SLC12A7 SLC25A16 SLC30A1 SLF2 SLIRP SLK SLMAP SLTM SLX4 SMAD2 SMAD3 SMAP1 SMAP2 SMC1A SMC3 SMC4 SMC5 SMCR8 SMG1 SMG6 SMG7 SMG9 SMNDC1 SMTN SND1 SNIP1 SNRK SNTB1 SNTB2 SNW1 SNX1 SNX12 SNX16 SNX17 SNX2 SNX29 SNX3 SNX30 SON SOS1 SOX2 SOX9 SP1 SP100 SP110 SPAG1 SPAG5 SPAG8 SPAG9 SPAST SPECC1 SPECC1L SPEG SPEN SPHK2 SPIN1 SPTBN1 SRCAP SREK1 SRF SRP72 SRPK1 SRPK2 SRPRA SRRM1 SRRM2 SRRT SRSF1 SRSF2 SRSF3 SRSF4 SRSF5 SRSF6 SRSF7 SRSF8 SRSF9 SSH1 SSH2 SSH3 SSPN SSRP1 STAB1 STAT1 STAT3 STAU1 STAU2 STIM1 STIM2 STIP1 STK10 STK26 STK3 STK39 STK4 STMN1 STRN STRN3 STRN4 STT3B STUB1 STX12 STX16 STX17 STX18 STX1A STX4 STX7 SUCO SUDS3 SUFU SUGP1 SUGP2 SUMO1 SUMO3 SUN1 SUN2 SUPT5H SUPT6H SURF6 SUZ12 SVIL SYAP1 SYDE2 SYMPK SYN1 SYNE1 SYNE2 SYNJ1 SYNJ2 SYNPO SYNRG SYTL4 SYVN1 SZRD1 TAB1 TAB2 TAB3 TACC1 TACC2 TACC3 TADA3 TAF12 TAF15 TAF1C TAF1D TAF3 TAF9 TAF9B TANC1 TANC2 TANK TAOK1 TARBP2 TASOR TBCEL TBCK TBL1X TBX3 TCEA1 TCF12 TCF20 TDRP TEAD1 TEAD2 TEAD3 TELO2 TENM2 TENT4B TEP1 TERF1 TERF2 TEX2 TFAM TFAP4 TFDP1 TFE3 TFEB TFPT TGS1 THOC2 THOC5 THYN1 TIAM1 TIAM2 TICRR TJAP1 TJP2 TLE1 TLE3 TLK1 TLK2 TLN1 TLN2 TMCC1 TMF1 TMX1 TMX2 TNIK TNIP2 TNNT1 TNS2 TNS3 TOB2 TOE1 TOM1 TOMM22 TOMM34 TONSL TOP2A TOP2B TOR4A TOX4 TP53 TP53BP2 TP53RK TPD52 TPD52L2 TPR TPRN TPX2 TRA2A TRA2B TRAF2 TRAF3IP3 TRAK1 TREX1 TRIM2 TRIM24 TRIM28 TRIM3 TRIO TRIP10 TRIP12 TRIP6 TRIT1 TRMT1 TRPS1 TRPT1 TRRAP TSC1 TSC2 TSNAX TSSC4 TTC14 TTC33 TTC9 TTF1 TTK TTYH3 TUFT1 TUSC1 TUT4 TWF1 TWF2 TXLNA TXLNG U2AF2 U2SURP UBA1 UBAC1 UBAP1 UBE2H UBE2O UBE4B UBL7 UBN1 UBN2 UBP1 UBQLN2 UBR1 UBR4 UBR5 UBTF UBXN1 UCHL3 UCK1 UCK2 UFD1 UFL1 UFM1 UHRF1 UHRF2 UIMC1 ULK1 UNG UNK UNKL UQCRC1 USB1 USF1 USF2 USO1 UTP11 UTP18 UTP20 UTP3 VAMP4 VAPA VAPB VASP VCL VDAC1 VDAC2 VEZF1 VGF VGLL4 VIPAS39 VPS35 VPS4B VPS50 VPS51 WAC WAPL WBP11 WBP1L WDCP WDFY3 WDHD1 WDR11 WDR12 WDR20 WDR26 WDR3 WDR33 WDR4 WDR43 WDR44 WDR46 WDR47 WDR55 WDR59 WDR62 WDR7 WDR70 WDR74 WDR75 WDR77 WDTC1 WEE1 WIPF2 WIPI2 WIZ WNK1 WNK3 WRAP53 WWC1 WWC2 WWP2 WWTR1 XPC XPO4 XRCC1 XRCC6 XRN2 YAP1 YJU2 YLPM1 YRDC ZBED4 ZC3H4 ZC3H8 ZC3HC1 ZCRB1 ZDBF2 ZEB1 ZFHX3 ZFP62 ZFP91 ZFPM1 ZFR ZFYVE19 ZHX3 ZMPSTE24 ZMYM2 ZMYM3 ZMYM4 ZNF22 ZNF32 ZNRF2 ZYX ZZEF1 ZZZ3
Column: NIHMS2085669-supplement-3.xlsx-Data-Protein_Name

Genes (46): ARMC6 CCNH CD44 CROCC CSDC2 CSPG4 CTU2 DDX52 DDX54 DPH2 EMG1 ESF1 FLNC GHITM GLRX3 GPAT3 GRSF1 HEY2 IFIT1 IFIT3 IFIT5 IP6K1 IPO4 ISG15 LIMA1 MAP1A MAPK3 MLLT11 NOP16 NUFIP2 POLR1E POLR3A PPIF PROCR RAP1A RIGI RPIA SESN2 SPAG5 TGM2 TSPO TSR1 UAP1 WDR74 XPOT ZC3H8
Column: NIHMS2085669-supplement-6.xlsx-S5_A_L2FC_0_8-Protein_Name

Genes (111): ABCF2 ABT1 ARMC6 BMS1 C1QBP CCNB1 CCNH CD44 CEBPZ CLU COPS7A CROCC CSDC2 CSPG4 CTU2 DDX10 DDX18 DDX21 DDX52 DDX54 DDX55 DHX57 DPH2 EBF2 EEF1B2 EIF3B EMG1 ESF1 FLNC GFM1 GHITM GLRX3 GNL3 GPAT3 GRSF1 GRWD1 HEY2 HM13 HMOX2 HSPA9 IFIT1 IFIT3 IFIT5 IP6K1 IPO4 ISG15 LAMB3 LAYN LIMA1 LPIN1 LYAR MAP1A MAPK3 MBD2 MISP MLLT11 MPP2 MRTO4 MYH16 NCEH1 NOC2L NOC3L NOP14 NOP16 NOP2 NPM3 NUFIP2 ORC6 PBK PDCD11 PNO1 POLR1E POLR1G POLR3A PPIF PROCR RAB3B RAP1A RIGI RPA1 RPA2 RPIA RRP1 RRS1 RWDD1 SESN2 SMYD5 SNX16 SPAG5 SRPRA TFB2M TGM2 TMF1 TNS3 TRMT1 TSPO TSR1 TTC27 TXNRD1 U2AF2 UAP1 UBAP2 UQCC1 UTP15 UTP18 UTP3 UTP6 WDR12 WDR74 XPOT ZC3H8
Column: NIHMS2085669-supplement-6.xlsx-S5_B_L2FC_0_5-Protein_Name

Genes (57): ADAR APOBEC3A APOBEC3B APOBEC3C APOBEC3D APOBEC3F APOBEC3G APOBEC3H BST2 CD74 CGAS DDIT4 DDX60 EIF2AK2 GBP1 GBP2 HPSE IFI16 IFI44L IFI6 IFIH1 IFIT1 IFIT2 IFIT3 IFIT5 IFITM1 IFITM2 IFITM3 IRF1 IRF7 ISG15 ISG20 JADE2 MAP3K14 MOV10 MS4A4A MX1 MX2 NAMPT NT5C3A OAS1 OAS2 OAS3 OASL P2RY6 PML RIGI RSAD2 RTP4 SLC15A3 SLC25A28 SSBP3 SUN2 TREX1 TRIM25 TRIM5 ZC3HAV1
Column: NIHMS2085669-supplement-6.xlsx-S5_C_ISGs_PMID_22328912-Protein

Genes (354): ABLIM3 ABTB2 ACSL1 ADAMDEC1 ADAR ADM AHNAK2 AIM2 AKT3 ALDH1A1 ALYREF AMPH ANGPTL1 ANKFY1 ANKRD22 ANXA2R APOBEC3A APOL1 APOL2 APOL6 AQP9 ARG2 ARHGEF3 ATF3 ATP10D B2M B4GALT5 BAG1 BATF2 BCL2L14 BLVRA BMAL1 BST2 BTN3A3 BUB1 C1S C4orf33 CASP7 CCDC92 CCL19 CCL2 CCL4 CCL5 CCL8 CCNA1 CCND3 CCR1 CD163 CD274 CD38 CD69 CD74 CD80 CD9 CDK17 CDK18 CDKN1A CEBPD CES1 CFB CGAS CHMP5 CLEC2B CLEC4D CLEC4E CMTR1 COMMD3 COXFA4L3 CPT1A CREB3L3 CRP CRY1 CSRNP1 CTCFL CX3CL1 CXCL10 CXCL11 CXCL9 CYP1B1 CYTH1 DCP1A DDIT4 DDX3X DDX60 DEFB1 DEPP1 DHX58 DTX3L DUSP5 DYNLT1 EHD4 EIF3L ELF1 ENPP1 EPAS1 EPSTI1 ERLIN1 ETV6 ETV7 EXT1 FAM241A FBXO6 FCGR1A FFAR2 FKBP5 FLT1 FNDC3B FNDC4 FUT4 FZD5 G6PC1 GAK GALNT2 GBP1 GBP2 GBP3 GBP4 GBP5 GCA GCH1 GEM GJA4 GK GLIPR2 GLRX GMPR GPATCH11 GPX2 GTPBP1 GTPBP2 GZMB HEG1 HELZ2 HERC6 HES4 HESX1 HK2 HLA-C HLA-E HLA-F HLA-G HPSE HSH2D IDO1 IFI16 IFI27 IFI30 IFI35 IFI44 IFI44L IFI6 IFIH1 IFIT1 IFIT2 IFIT3 IFIT5 IFITM1 IFITM2 IFITM3 IFNGR1 IFNLR1 IGFBP2 IL15 IL15RA IL17RB IL1R1 IL1RN IL6ST IMPA2 IRF1 IRF7 IRF9 ISG15 ISG20 JADE2 JAK2 JUNB KIAA0040 LAMP3 LAP3 LEPR LGALS3 LGALS9 LGMN LIPA LMO2 LRG1 LY6E MAB21L2 MAFB MAFF MAP3K14 MAP3K5 MARCKS MASTL MAX MCOLN2 MCUB MICB MKX MS4A4A MSR1 MT1F MT1G MT1H MT1M MT1X MTHFD2L MVB12B MX1 MX2 MYD88 MYOF NAMPT NAPA NCF1 NCOA3 NDC80 NEURL3 NFIL3 NOD2 NOS2 NPAS2 NRN1 NT5C3A NUP50 OAS1 OAS2 OASL ODC1 OGFR OPTN P2RY6 PADI2 PARP12 PDGFRL PDK1 PFKFB3 PHF11 PI4K2B PIM3 PLAAT4 PLEKHA4 PLIN2 PLSCR1 PMAIP1 PML PMM2 PNPT1 PNRC1 PPM1K PRAME PRKD2 PSMB8 PSMB9 PTMA PUS1 PXK RAB27A RASSF4 RBCK1 RBM25 RGS1 RIGI RIPK2 RNASE4 RNF114 RNF19B RNF213 RNF24 RPL22 RSAD2 RTCB RTP4 S100A8 SAA1 SAMD4A SAMHD1 SCARB2 SCO2 SECTM1 SERPINB9 SERPINE1 SERPING1 SIRPA SLC15A3 SLC16A1 SLC1A1 SLC25A28 SLC25A30 SLFN5 SMAD3 SNN SOCS1 SOCS2 SP110 SPATS2L SPSB1 SPTLC2 SSBP3 ST3GAL4 STAP1 STARD5 STAT1 STAT2 STEAP4 SUN2 TAGAP TAP1 TAP2 TBX3 TCF7L2 TDRD7 TENT5A TENT5C TFEC THBD TIMP1 TLK2 TLR3 TMEM140 TMEM255A TMEM268 TMEM51 TNFAIP3 TNFAIP6 TNFRSF10A TNFSF10 TNFSF13B TRAFD1 TREX1 TRIM14 TRIM21 TRIM25 TRIM34 TRIM38 TRIM5 TXNIP TYMP UBE2L6 ULK4 UNC93B1 UPP2 USP18 VAMP5 VEGFC VMP1 WARS1 WHAMM XAF1 YBX3 ZBP1 ZC3HAV1 ZNF385B
Column: NIHMS2085669-supplement-6.xlsx-S5_D_ISGs_PMID_21478870-Protein

Genes (263): AAK1 ACVR1 ACVR1B ACVR2A ACVR2B AKT1 AKT2 AKT3 ATM ATR AURKA BCKDK BMP2K BMPR1A BMPR1B BMPR2 BRAF BRSK1 BRSK2 BUB1 CAMK1D CAMK1G CAMK2A CAMK2B CAMK2D CAMK2G CAMK4 CAMKK1 CAMKK2 CDC42BPA CDC42BPB CDC7 CDK1 CDK10 CDK12 CDK13 CDK14 CDK16 CDK17 CDK18 CDK19 CDK2 CDK3 CDK4 CDK5 CDK6 CDK7 CDK8 CDK9 CDKL1 CDKL5 CHEK1 CHEK2 CHUK CILK1 CIT CLK1 CLK2 CLK3 CLK4 CSNK2A1 CSNK2A2 DAPK1 DAPK2 DAPK3 DCLK1 DCLK2 DSTYK DYRK1A DYRK1B DYRK2 DYRK3 DYRK4 EEF2K EIF2AK1 EIF2AK2 EIF2AK3 EIF2AK4 ERN1 FAM20C GAK GCK GRK1 GRK2 GRK3 GRK4 GRK5 GRK6 GRK7 GSK3A GSK3B HASPIN HIPK1 HIPK2 HIPK3 HIPK4 HUNK IKBKB IKBKE IRAK1 IRAK4 LATS1 LATS2 LRRK2 MAK MAP2K1 MAP2K2 MAP2K5 MAP3K1 MAP3K10 MAP3K11 MAP3K15 MAP3K19 MAP3K2 MAP3K20 MAP3K21 MAP3K3 MAP3K5 MAP3K6 MAP3K9 MAP4K1 MAP4K4 MAP4K5 MAPK1 MAPK10 MAPK11 MAPK15 MAPK3 MAPK7 MAPK8 MAPK9 MAPKAPK2 MAPKAPK3 MAPKAPK5 MARK1 MARK2 MARK3 MARK4 MASTL MELK MINK1 MKNK1 MKNK2 MOK MOS MST1 MTOR MYLK MYLK2 MYLK3 MYLK4 MYO3A MYO3B NEK1 NEK11 NEK2 NEK3 NEK4 NEK5 NEK6 NEK7 NEK8 NEK9 NIM1K NLK NUAK1 NUAK2 OSR1 PAK1 PAK2 PAK3 PAK4 PAK5 PAK6 PASK PBK PDK1 PHKG1 PHKG2 PIM1 PIM2 PIM3 PINK1 PKN1 PKN2 PKN3 PLK1 PLK2 PLK3 PLK4 PRKACA PRKACB PRKCA PRKCB PRKCD PRKCE PRKCG PRKCI PRKD1 PRKD2 PRKD3 PRKDC PRKG1 PRKG2 PRKX RAF1 RIPK1 RIPK2 RIPK3 RIPK4 ROCK1 ROCK2 RPS6KA2 RPS6KA3 RPS6KA4 RPS6KA5 RPS6KA6 SBK1 SGK1 SGK3 SIK2 SIK3 SLK SMG1 SNRK SRPK1 SRPK2 SRPK3 STK10 STK11 STK17A STK24 STK25 STK26 STK3 STK32B STK32C STK33 STK38L TAOK2 TBK1 TGFBR1 TGFBR2 TLK1 TLK2 TNIK TP53RK TRPM6 TRPM7 TSSK1B TSSK2 TSSK6 TTBK1 TTBK2 TTK UHMK1 ULK1 ULK2 VRK1 VRK2 WNK1 WNK3 WNK4
Column: NIHMS2085669-supplement-7.xlsx-Data-kinase

Genes (87): AKT1 AKT2 AKT3 ATM ATR AURKA AURKB BRAF CAMK2A CAMK2B CDC7 CDK1 CDK12 CDK2 CDK4 CDK5 CDK6 CDK7 CDK9 CHEK1 CHEK2 CSNK2A1 CSNK2A2 DYRK1A DYRK2 GSK3A GSK3B HIPK2 IKBKB KSR1 LATS1 LATS2 LIMK1 MAP2K1 MAP2K2 MAP3K7 MAPK1 MAPK10 MAPK13 MAPK14 MAPK3 MAPK7 MAPK8 MAPK9 MAPKAPK2 MARK2 MELK MTOR NLK NUAK1 PAK1 PAK2 PAK4 PIM1 PIM2 PIM3 PLK1 PLK3 PRKAA1 PRKAA2 PRKACA PRKACB PRKACG PRKCA PRKCB PRKCD PRKCE PRKCI PRKCQ PRKCZ PRKD1 PRKD2 PRKDC PRKG1 PRKG2 RAF1 ROCK1 RPS6KA1 RPS6KA3 RPS6KA4 RPS6KA5 RPS6KB1 SGK1 STK38 TBK1 TTK ULK1
Column: NIHMS2085669-supplement-8.xlsx-Data-kinase_gene

Genes (36): ABI1 ADD1 BCL10 CDCA5 ELAVL1 ENSA ERF EXOC7 FHOD1 FLCN HJURP HSPB1 INPPL1 IRS1 JUN KIFAP3 LIMA1 LMNA NCOA2 NPM1 NR3C1 NUMA1 PAK2 PDCD4 PPP1R12A PPP1R13L PRC1 SCML2 SIK2 SLBP STAT1 TP53 TPD52 TPX2 WWC1 WWTR1
Column: NIHMS2085669-supplement-9.xlsx-Data-Protein_Name

Paper: PMC12180539
